Paper: PMC8640123
Gene lists read by software from the paper's tables and supplementary files (Rummagene). Names were converted to human gene symbols, whatever the organism studied; row order is not kept.

Column: Table1.DOCX-0-Gene
Caption: Click here for additional data file
Genes (16): ATM CCNA2 CCNE2 CDK2 GAPDH IGFBP1 JUND KLF4 MYC NANOG POU5F1 PRL SOX2 TCEAL1 TOP2A WNT4
